Paper: PMC9561547
Source: Rummagene, which extracts columns of genes from supplementary tables. Genes are given as human symbols even where the study used another organism, and not in the table's order.

Column: DataSheet_1.docx-2-id
Caption: The process of this work is exhibited in **Figure S1A**  Click here for additional data file
Genes (15): CDKN2A PDHA1 SLC31A1 ATP7A LIAS LIPT1 DBT ATP7B DLAT GLS FDX1 PDHB DLD DLST MTF1
